Paper: PMC3588065
Source: Rummagene, which extracts columns of genes from supplementary tables. Genes are given as human symbols even where the study used another organism, and not in the table's order.

Column: ijms-14-03683.nxml--NOX_isoforms
Caption: a membrane-spanning region and a peroxidase-like domain at the N-terminus [6,7]. Figure 1 and **Table 1**  NOX isoforms, their regulatory subunits and activatorsNOX1NOX2NOX3NOX4NOX5DUOX1DUOX2
Genes (7): CYBB, DUOX1, DUOX2, NOX1, NOX3, NOX4, NOX5
